Paper: PMC11426293
Source: Rummagene, which extracts columns of genes from supplementary tables. Genes are given as human symbols even where the study used another organism, and not in the table's order.

Column: yjbm_97_3_281.nxml-Table_2-Gene_Name
Genes (13): FCGR2A, AGER, HLA-DQB1, HLA-G, CTLA4, BTNL2, MICB, HLA-DMB, IL18R1, HLA-C, HLA-DMA, HLA-DRA, HLA-B
